Paper: PMC4221234
Source: Rummagene, which extracts columns of genes from supplementary tables. Genes are given as human symbols even where the study used another organism, and not in the table's order.

Column: v1.xml-Table_1-Genes
Genes (18): AFF4, ATP1A2, ATP1B2, BBS2, CPT2, FBXO21, GJA1, PCDHB5, RAB34, RIPOR2, SDC4, SLC1A2, SLC39A12, SPON1, TMEM192, WIF1, WLS, ZFYVE21
